Source: Rummagene, which extracts columns of genes from supplementary tables. Genes are given as human symbols even where the study used another organism, and not in the table's order.

Genes (56): LCA5, IFT43, BBS5, ARL13B, MKKS, B9D1, WDR19, BBS4, DYNC2H1, AIPL1, CC2D2A, WDR35, MKS1, WDPCP, IMPDH1, BBS2, TMEM237, TMEM216, BBS12, RPGRIP1, IFT80, OFD1, NEK8, RPGRIP1L, CEP290, BBS1, INVS, SDCCAG8, NEK1, TCTN1, TMEM67, IQCB1, AHI1, RPE65, BBS10, ATXN10, INPP5E, NPHP1, BBS9, ARL6, TCTN2, GLIS2, CEP41, RDH12, TTC8, B9D2, TRIM32, BBS7, GUCY2D, CRB1, TTC21B, NPHP4, NPHP3, CRX, TMEM138, KIF7
Column: v1.xml-Table_1-Unnamed_0

Paper: PMC3509787
